Paper: PMC11496328
Source: Rummagene, which extracts columns of genes from supplementary tables. Genes are given as human symbols even where the study used another organism, and not in the table's order.

Column: 251_2024_1351_MOESM1_ESM.docx-1-Supplementary_Table_2_Details_of_single_nucleotide_polymorphisms_used_as_instrumental_variables_for_circulating_levels_of_27_cytokines
Genes (22): IL6, MIF, IL4, VEGFA, IL17A, IL7, HGF, CCL5, CCL7, IL9, IL13, TNFSF10, CCL2, IL5, CXCL9, IL10, KITLG, CXCL10, CCL27, IL18, IL1RN, IL2
